Source: Rummagene, which extracts columns of genes from supplementary tables. Genes are given as human symbols even where the study used another organism, and not in the table's order.

Genes (24): CIRBP, COL6A1, CPQ, DCT, FOXO1, GSTM5, ID4, IGFBP5, INSR, LAMB2, LEPR, LRP6, LTBP2, MAOB, OPCML, PAX8, PEG3, RBP1, SERPING1, SH3GL1, SLC23A1, SMARCA2, SPARCL1, STAR
Column: 95-6603346a.nxml--Unnamed_1
Caption: this analysis, 25 genes were found to be differentially expressed among the three classes (**Table 3**)  Identification of genes that distinguish among benign, borderline and malignant ovarian tumours by prediction analysis of microarraysSymbolIGFBP5CIRBPPEG3INSRLTBP2FOXO1ASERPING1RBP1SMARCA2LAMB2GSTM5STARMAOBSH3GL1LEPRPAX8DCT—PGCPSPARCL1LRP6ID4SLC23A1OPCMLCOL6A1

Paper: PMC2360705
